Paper: PMC11150407 (part 20 of 37)
Gene lists read by software from the paper's tables and supplementary files (Rummagene). Names were converted to human gene symbols, whatever the organism studied; row order is not kept.

Column: 41467_2024_48953_MOESM6_ESM.xlsx-Table_S3-5-Unnamed_8
Genes (976): ABCA7, ABCC2, ABCC3, ABI1, ABL1, ACAA2, ACACB, ACADSB, ACAT1, ACO2, ACSL1, ACSL4, ACSL5, ACSL6, ACSS2, ACTA1, ACTN1, ACTN2, ACTN3, ACTN4, ACVR2B, ACYP2, ADAM10, ADAM2, ADCY1, ADCY2, ADCY5, ADCY8, ADH1A, ADH7, ADM, ADORA2A, ADRA2B, ADRB2, AFMID, AGMAT, AGT, AGTR1, AKAP9, AKR1A1, AKT2, AKT3, ALB, ALDH1A1, ALDH3A1, ALDH5A1, ALDOC, ALG6, ALPL, ALYREF, AMFR, AMPD2, ANAPC5, ANK1, ANXA4, AP1B1, AP2A1, AP2B1, AP2M1, APAF1, APH1A, APLN, APOA2, APOA4, APP, AQP6, ARAP1, ARAP3, ARHGAP25, ARHGDIB, ARHGEF1, ARHGEF18, ARID1A, ARNT, ARPC2, ARSI, ASMT, ATF2, ATM, ATP11C, ATP1B2, ATP1B3, ATP1B4, ATP2B1, ATP2B3, ATP5PO, ATP6V0B, ATP6V0E2, ATP6V1E1, ATR, AXIN1, AXIN2, B3GALT1, B3GALT6, B3GAT3, B4GALNT1, BAD, BARD1, BAX, BCL2, BCL2L11, BCR, BHMT, BID, BMP1, BMP7, BMP8B, BRCA1, BRCA2, BUB1B, C1GALT1, C4A, C4B_2, C8A, C8B, C8G, CA3, CA9, CAB39L, CACNA1B, CACNA2D1, CACNA2D2, CACNA2D3, CACNA2D4, CACNB3, CALM1, CAMK2B, CAMK4, CAMKK1, CAPN1, CASK, CASP6, CASP7, CASP8, CAV1, CAV2, CBL, CBLC, CBX3, CCK, CCNB1, CCR3, CCT2, CCT8, CD36, CD3D, CD3E, CD4, CD40LG, CD6, CD70, CD80, CD9, CDA, CDC20, CDC25A, CDC25B, CDC25C, CDC42, CDH12, CDK1, CDK4, CDK5, CDK6, CDK7, CDKN1A, CDKN2B, CEL, CELA1, CES2, CFC1, CGA, CHD3, CHKB, CHRNA5, CHRNB4, CHRNG, CHST1, CHST12, CHST14, CHUK, CISH, CKB, CLDN11, CLTA, CNOT1, CNOT11, CNOT8, CNPY3, CNTN1, COL1A1, COL1A2, COL4A2, COL5A2, COPG1, COQ6, COX6C, CP, CPOX, CPSF1, CPSF3, CPSF4, CRADD, CREB1, CRKL, CRLS1, CROT, CRTAP, CSAD, CSNK2A1, CSTF2, CSTF3, CTH, CTNNB1, CTRB2, CXCL10, CXCL12, CYCS, CYLD, CYP1A1, CYP1A2, CYP26A1, CYP2A6, CYP2J2, CYP2R1, CYP2U1, CYP39A1, CYP3A4, CYP3A43, CYP3A5, CYP46A1, CYP4A11, CYP51A1, CYP7A1, CYP7B1, DAPK3, DARS2, DCK, DCN, DDIT3, DEF6, DEFA4, DEFA6, DEGS2, DGKZ, DHDH, DHFR, DICER1, DIO2, DKC1, DKK1, DKK2, DLG1, DNAJB11, DNM1, DNTT, DOCK2, DOHH, DOK2, DOLPP1, DPM2, DPM3, DPYSL5, DSCAM, DSG1, DTNBP1, DUSP9, DYNC1LI1, E2F1, EDEM1, EEA1, EFCAB13, EGR3, EHHADH, EIF1AX, EIF2AK3, EIF2AK4, EIF2B1, EIF2S1, EIF2S3, EIF4EBP1, EIF4G1, EIF4G2, ELK1, ELK4, ELOVL6, ENTPD5, EP300, EPHA7, EREG, ESR1, ESR2, ETV3, EXOSC4, EXOSC5, EXOSC7, F10, F11, F11R, F2, FANCC, FANCF, FAS, FASLG, FBXO11, FBXO32, FBXW10, FBXW11, FGF1, FGF16, FGF18, FGF5, FGFR3, FIG4, FLT3, FMN1, FN1, FOS, FOSL2, FOXO3, FOXO4, FRS2, FRS3, FTH1, FURIN, FUT1, FYN, G6PC2, GAA, GAB1, GAB2, GABBR1, GABRA1, GABRA4, GABRA6, GAD1, GAD2, GALK1, GALNT2, GANAB, GAS2, GBA3, GC, GCDH, GCK, GCLC, GDF1, GFRA1, GFRA4, GGPS1, GGT1, GJA1, GJB3, GLA, GLB1, GLCE, GLI3, GLS, GLUD1, GNAI1, GNAI2, GNAI3, GNAO1, GNAS, GNB1, GNB2, GNB3, GNG11, GNG12, GNG13, GNG2, GNMT, GNRH2, GP1BA, GP5, GPX2, GRIK2, GRIN1, GRIN2C, GRK2, GRK4, GRM4, GSTA5, GSTO2, GTF2B, GTF2F1, GTF2F2, GTF2H2, GTF2H3, GTPBP4, GYS1, GZMA, H1-4, H2AB1, H2BC21, H3-4, HACD1, HADH, HAX1, HBA2, HBEGF, HCK, HCRT, HDAC1, HDAC9, HEXB, HEYL, HGF, HGS, HHIP, HIC1, HLA-A, HLA-B, HLA-DRA, HLA-E, HLA-G, HPD, HPSE2, HS3ST2, HS3ST6, HSD11B1, HSD17B4, HSD3B1, HSD3B2, HSPA1A, HSPA1L, HSPA4, HSPA8, HSPE1, HSPG2, HTR2A, HTR2B, HTR3D, HTR5A, HUS1, HYAL1, IAPP, IARS1, IBSP, IDH2, IFNA17, IFNGR2, IGF1, IGF1R, IGFBP3, IKBKG, IL13, IL15, IL16, IL17A, IL18, IL1A, IL1B, IL1R1, IL2, IL2RA, IL2RG, IL3, IL32, IL4, IL5, IL6ST, INHBB, INPP5D, INS, IPCEF1, IRAK2, IRAK4, IRF1, ISL1, ITCH, ITGA2, ITGA4, ITGAE, ITGAL, ITPKB, ITPR3, JMJD6, JUN, JUP, KALRN, KCNH6, KCNK17, KCNN2, KCNQ2, KCNS3, KIF15, KIF17, KIF20A, KIF26A, KIT, KRT18, KRT5, KYAT3, L1CAM, LAMB1, LAMB2, LAMC2, LCK, LCP2, LDLR, LEP, LGALS3, LIG4, LIMK2, LIN7A, LIPC, LMO7, LNPEP, LOC102724197, LPAR2, LSM4, MADD, MAFA, MAML3, MAOA, MAP2K1, MAP3K2, MAP3K7, MAPK1, MAPK10, MAPK11, MAPK12, MAPK14, MAPK15, MAPK3, MAPKAPK2, MARCKS, MAT2A, MCCC2, MCM5, MDH1, MED4, MED9, MEF2C, MGLL, MIB1, MIF, MITF, MMP1, MMP11, MMP2, MMP3, MMP9, MOGAT1, MRAS, MRE11, MSH2, MSH4, MTAP, MTHFD1, MTHFD2, MTMR2, MTMR6, MTOR, MUC1, MUC3B, MX2, MYC, MYCN, MYD88, MYL5, MYL7, MYL9, MYOCD, MYOD1, MYOG, MYT1, NADK, NAGS, NAT1, NCAN, NCBP1, NCF1, NCOA1, NCOA4, NCOA6, NCOA7, NCOR2, NECTIN1, NEU3, NFATC1, NFATC2, NFATC3, NFATC4, NFKB1, NFKB2, NFKBIA, NFKBIB, NFYA, NGF, NKX6-1, NME1, NONO, NOS1, NOS2, NOS3, NOSIP, NOTCH2, NR0B2, NR2F2, NR3C1, NRAS, NRG2, NRG3, NT5C, NT5C1B, NUP133, NUP153, NUP210, NUP214, NUP93, OCRL, ODC1, OLIG2, OMG, OR1J1, OR4P4, OR6T1, ORAI1, ORC2, ORC4, OXCT2, P2RX7, P2RY10, PAK2, PANK4, PARP1, PARVA, PARVB, PAX5, PAX6, PC, PCLO, PDCD1LG2, PDE3B, PDE6G, PDE7A, PDGFA, PDHX, PDK4, PDPK1, PELI1, PEMT, PEX1, PF4, PFN2, PHF5A, PHKA1, PHOX2A, PIAS1, PIAS3, PICALM, PIGW, PIK3C2A, PIK3C3, PIK3CA, PIK3CB, PIK3CG, PIK3R1, PITPNA, PIWIL4, PKLR, PLA2G1B, PLA2G2C, PLA2G2D, PLA2G4A, PLA2G4B, PLA2G6, PLA2G7, PLAUR, PLCB1, PLCB3, PLCB4, PLCH1, PLCL2, PLD3, PLG, PLXNA3, PLXNC1, PML, PNLIP, PNP, POLA1, POLE2, POLR1A, POLR2E, POLR2J3, POLR3A, POLR3B, POLR3C, PPARA, PPAT, PPCDC, PPCS, PPOX, PPP1CA, PPP1CB, PPP2CA, PPP2CB, PPP2R1A, PPP2R5C, PPP2R5D, PPP2R5E, PPP3CA, PRCP, PREB, PRIM2, PRKAB1, PRKAB2, PRKACG, PRKAG1, PRKAG3, PRKAR1A, PRKAR1B, PRKAR2A, PRKAR2B, PRKCA, PRKCB, PRKCE, PRMT1, PRNP, PROC, PROS1, PRPF8, PRSS2, PSMB9, PSMC2, PSMC3, PSMC4, PSMC5, PSMC6, PTGER2, PTGER3, PTGER4, PTK2, PTPN11, PTPN14, PTPN2, PTPN6, PTPRA, PTPRC, PYCARD, PYCR1, PYCR2, RAB11B, RAB27A, RAB8A, RAC1, RACK1, RAD23B, RAF1, RANGAP1, RARA, RARS1, RASA4, RASGRP1, RBKS, RBL2, RBPJ, RBX1, RDX, RFC1, RFC3, RFK, RGS19, RHAG, RHO, RHOB, RICTOR, RIMS1, RING1, RND1, RNF41, ROCK1, RPA2, RPA3, RPE65, RPL13A, RPL23, RPL24, RPL27, RPS6KA2, RPSA, RRAGB, RUNX2, RXFP4, S100B, S1PR5, SAA1, SAV1, SCAMP2, SCRIB, SDCBP, SDHA, SDHB, SEC24C, SEL1L, SELE, SELENOI, SEMA3E, SERPINA1, SERPINE1, SETD1B, SGPP1, SH3KBP1, SHC2, SHC3, SIKE1, SIRPB1, SIRT1, SIRT6, SIRT7, SLC11A2, SLC12A1, SLC12A7, SLC17A7, SLC19A1, SLC1A1, SLC22A2, SLC22A3, SLC25A17, SLC26A6, SLC29A3, SLC2A1, SLC2A3, SLC2A4, SLC30A1, SLC30A2, SLC35A1, SLC39A3, SLC47A2, SLC4A10, SLC4A4, SLC5A5, SLC5A9, SLC6A12, SLC6A13, SLC6A15, SLC8A1, SLC9A9, SLCO2A1, SLCO4A1, SMAD1, SMAD4, SMAD6, SMAD7, SMARCA4, SMC1A, SMC1B, SMURF1, SNRNP70, SOCS1, SOCS3, SOD1, SORBS1, SPHK1, SPHK2, SPINT2, SQLE, SRC, SRGAP1, SRM, SRP68, SRRM2, ST8SIA3, STARD6, STAT3, STAT6, STIM1, STMN1, STX12, SUCLA2, SULT1A1, SULT1A2, SULT2A1, SUOX, SYNJ1, TAAR1, TAAR5, TAB3, TAF10, TAF12, TANC2, TBC1D4, TBCA, TBL1XR1, TDG, TEC, TERF1, TFB1M, TFDP1, TGFA, TGFB2, TGFBR1, THBS1, TICAM1, TICAM2, TIMP2, TK2, TLE1, TLX2, TNF, TNFAIP3, TNFRSF10B, TNFRSF11B, TNFRSF1A, TNFRSF1B, TNFSF10, TNRC6A, TNRC6C, TOP2A, TP53, TP53BP1, TPM2, TRADD, TRAF2, TRAF3, TRAF6, TREH, TRIB3, TRPV6, TSC1, TSC2, TUBA1A, TUBA4A, TUBB, TUBB4B, TXNRD1, TYK2, TYROBP, UBB, UBE2A, UBE2C, UBE2E2, UGDH, UGT1A9, UGT2B17, UNC13B, UNC5C, UNC5D, UPF3B, UQCRC2, UQCRQ, UROS, USP9X, VAMP2, VAMP5, VAV1, VAV2, VAV3, VCAM1, VCAN, VDR, VEGFA, VEGFC, VPS37A, VPS37C, WASL, WBP11, WNT5B, WNT9A, XCL1, XDH, XIAP, XPO1, XRCC1, XRCC2, XRCC3, XRCC4, YWHAZ, ZAP70, ZBTB16, ZHX2, ZNF282, ZYX

Column: 41467_2024_48953_MOESM6_ESM.xlsx-Table_S3-5-Unnamed_9
Genes (938): ABCA1, ABCA12, ABCD1, ABI1, ABI2, ABLIM1, ACACA, ACACB, ACADS, ACADSB, ACAT1, ACER3, ACOX3, ACP5, ACSL5, ACSL6, ACSS1, ACTA1, ACTN1, ACTN2, ACY1, ADAM10, ADAM12, ADAM15, ADAP1, ADCY1, ADCY2, ADCY3, ADCY4, ADCY5, ADCY7, ADCY8, ADCY9, ADCYAP1, ADD1, ADGRV1, ADH4, ADHFE1, ADM2, ADRA1A, ADRA2C, ADSS1, AGER, AGO4, AGPAT1, AGT, AIM2, AKAP9, AKR7A2, AKT1S1, ALAD, ALB, ALDH3A2, ALDOB, ALG10B, ALG14, ALPI, ALYREF, ANK1, ANKH, ANXA5, AP1M1, AP3B1, APC, APEX1, APOA1, APOA2, APRT, AQP1, AQP3, AQP8, ARAP2, ARCN1, ARHGAP1, ARHGAP24, ARHGAP35, ARHGEF15, ARHGEF17, ARHGEF2, ARHGEF4, ARHGEF6, ARNT, ARPC1B, ARRB1, ARSJ, ASH1L, ASL, ATF2, ATG12, ATG13, ATP11B, ATP1A1, ATP1B1, ATP1B3, ATP1B4, ATP2A2, ATP2A3, ATP2B2, ATP4B, ATP5MC1, ATP6V0E2, ATP6V1E1, ATP6V1H, ATRIP, AXIN1, B3GAT1, B3GAT2, B3GNT4, B4GALT3, BAAT, BAD, BAIAP2, BAX, BCAN, BCL2, BCL2L1, BCL2L14, BCR, BDH2, BDNF, BGN, BHMT, BMP1, BMP8B, BMX, BORA, BORCS8-MEF2B, BRAF, BRCA2, BRF1, BRPF3, BTC, C2, C4B, C8B, CA5A, CAB39, CACNA2D1, CACNA2D3, CACNB2, CADM1, CALM1, CALM2, CALM3, CAMK1, CAMKK2, CAPN13, CAPN14, CAPZA2, CASP10, CASP3, CASP6, CASP8, CASP9, CAV1, CBFA2T3, CCL22, CCNA2, CCNE1, CCNH, CCR5, CCT7, CD2, CD247, CD36, CD3D, CD3E, CD4, CD44, CD68, CD9, CDC16, CDC20B, CDC23, CDC25A, CDC25B, CDC25C, CDC42, CDH13, CDK1, CDK2, CDK4, CDK5, CDK6, CDK9, CDKN2A, CDKN2B, CDO1, CFC1, CGA, CHAT, CHEK1, CHKA, CHRM3, CHRNA6, CHST2, CHUK, CLASP2, CLC, CLDN6, CLINT1, CLNS1A, CLTA, CNOT10, CNTN2, COL1A2, COL24A1, COL26A1, COL3A1, COL4A1, COL4A5, COL5A1, COPS5, CPOX, CPSF3, CRADD, CRAT, CREB1, CREB3, CREM, CRH, CRK, CRYZ, CS, CSAD, CSF2, CSNK2A1, CSPG5, CSTF1, CTSS, CUL2, CXCL10, CXCR3, CYB5A, CYP11B2, CYP17A1, CYP1A2, CYP1B1, CYP2C8, CYP2C9, CYP39A1, CYP4B1, CYP8B1, DBH, DCXR, DDX20, DEFA1, DEFB116, DEGS1, DGAT1, DGKQ, DHDH, DHFR, DKK1, DKK2, DLAT, DLG4, DLL1, DNAH6, DNM1, DNMBP, DNTT, DOK1, DOK2, DOLK, DPM2, DPP4, DSCAML1, DSG2, DUSP1, DUSP8, DYNC1LI2, E2F1, ECHS1, EDC3, EEF1A2, EFCAB13, EGF, EGFR, EIF1AX, EIF2AK3, EIF2S1, EIF2S2, ELANE, ELAVL1, ELF1, ELK1, ELOVL3, ELOVL5, ELSPBP1, ENTPD4, ENTPD6, EP300, EPHA4, EPHB2, EPOR, ERBB2, ERCC4, EREG, ETNK1, EXOSC3, EXT1, F12, F13A1, F2, F5, FAH, FANCD2, FANCF, FANCG, FAU, FBXW8, FBXW9, FCGR2A, FGF1, FGF17, FGF18, FGF2, FGF6, FGF8, FLT1, FN1, FOS, FOXH1, FOXO3, FPR3, FUT2, FUT8, FYN, G6PD, GAB1, GAB2, GABBR1, GABPB1, GABRA5, GAD1, GALK1, GALNT1, GALNT2, GANC, GAP43, GAPDHS, GATA4, GC, GCAT, GCG, GCHFR, GCK, GCLM, GDF10, GDF9, GFPT2, GH1, GINS4, GJB2, GLA, GLB1, GLUD2, GNA13, GNAS, GNB1, GNB2, GNB3, GNB5, GNG12, GNG4, GNS, GP1BB, GP5, GP6, GP9, GPAT4, GPC2, GPCPD1, GPR50, GPT2, GPX5, GRB2, GRHPR, GRIK3, GRIN1, GRIN2D, GRM3, GSK3B, GSTA4, GSTA5, GSTO1, GTF2A1, GTF2F1, GTF2F2, GTF2H1, GTF2H2, GTF2H3, GTF2H4, GUCA1A, GUCY2D, H2AC18, H2BC12L, H3-3A, H3-4, H3C14, H3C15, H4C1, HADH, HAMP, HBA2, HCK, HCRTR2, HGF, HGS, HIF1A, HLA-B, HLA-DQB1, HLA-DRA, HLA-DRB1, HLA-E, HLA-G, HMGA1, HMGCR, HMGCS1, HNRNPM, HRG, HS3ST4, HS3ST5, HSD11B1, HSD17B3, HSD3B2, HSPA8, HSPD1, HSPG2, HTR1B, HTR1D, HTR2B, HTR3E, HYAL2, IARS2, ICAM1, IDH2, IDO1, IFNAR1, IFNG, IGF1, IGFBP4, IHH, IKBKB, IL13, IL18, IL1A, IL1B, IL1R1, IL1R2, IL2, IL22RA2, IL2RG, IL3, IL4, IL6, INHBA, INHBE, INPP4B, INPPL1, INS, INS-IGF2, INSL5, IRF3, IRF7, ISL1, ITGA2, ITGA3, ITGA4, ITGA5, ITGA6, ITGAD, ITGAL, ITGAM, JMJD6, JUN, KCNH7, KCNJ12, KCNK1, KCNN3, KCNQ3, KDM1A, KDR, KHSRP, KIF2A, KITLG, KLK1, KLRC4, KNG1, KRT8, KYAT1, L1CAM, LAMA1, LAMA4, LAMB1, LAMB2, LCK, LCT, LEF1, LEP, LIF, LIG3, LIG4, LIMA1, LIMK1, LMO4, LMOD1, LPAR1, LPAR3, LTB4R2, MAFA, MALT1, MAML2, MAN1B1, MAN2A2, MAP1B, MAP2K1, MAP3K2, MAPK1, MAPK10, MAPK11, MAPK12, MAPK13, MAPK14, MAPK15, MAPK3, MAPK8, MAPK8IP3, MAPK9, MARCKS, MASP1, MAVS, MBOAT7, MCM6, MED6, MED8, MED9, MEF2C, MFNG, MGAT4A, MIB2, MLC1, MLST8, MMP10, MMP14, MMP2, MMP9, MMUT, MOS, MRE11, MSN, MTHFD1, MTHFD2, MTHFD2L, MTHFR, MTMR3, MTMR7, MTOR, MUC2, MYL5, MYL6, MYL7, MYT1, NADSYN1, NAGLU, NCBP1, NCOA1, NCOA6, NECAP1, NEU4, NFATC1, NFATC2, NFATC3, NFATC4, NFIB, NFKB1, NFKBIA, NFKBIB, NFYA, NGEF, NGF, NINJ1, NME1, NME4, NOS3, NR0B1, NR1D1, NR1H3, NR1I2, NR2F1, NR3C1, NR4A1, NR5A2, NRAS, NRG1, NRG2, NT5C, NT5C1A, NT5M, NUDT21, NUP133, NUP155, NUP210, NUP214, NUP50, NUP93, NUP98, NUTF2, OAS2, OGDH, OPN1SW, OR2L2, OR4K13, OR4P4, ORAI1, ORC1, ORC3, OTC, P2RY2, P2RY6, PA2G4, PAK1, PAK4, PARP1, PARVA, PAX2, PAX8, PCCA, PCK1, PDE3A, PDPK1, PDX1, PDXK, PECAM1, PEX10, PEX3, PF4, PFKM, PGM1, PHF5A, PHKB, PHKG2, PI4K2B, PI4KB, PIGF, PIK3C2G, PIK3CA, PIK3CB, PIK3CG, PIK3R1, PIKFYVE, PISD, PKN1, PLA2G2A, PLA2G2D, PLA2G4B, PLAT, PLCB1, PLCB2, PLCH1, PLCL2, PLXNA2, PLXND1, PML, POLA1, POLA2, POLE2, POLR1B, POLR2A, POLR2F, POLR3B, POLR3C, POLR3D, POU4F1, POU5F1, PPA1, PPA2, PPARA, PPARG, PPCDC, PPP1CB, PPP2CA, PPP2R1A, PPP2R5A, PPP2R5D, PPP3CB, PRIM1, PRKAB1, PRKACB, PRKACG, PRKAR1A, PRKAR1B, PRKAR2A, PRKAR2B, PRKCA, PRKCB, PRKCD, PRKCE, PRKCZ, PROC, PRODH2, PROS1, PRSS1, PSEN1, PSMB7, PSMC2, PSMC3, PSMC4, PSMC5, PSMC6, PTCH1, PTF1A, PTGER3, PTGER4, PTGS1, PTGS2, PTK2, PTPN11, PTPN6, PTPRC, RAB5A, RABGGTB, RAD23A, RAD50, RAF1, RAN, RAP1A, RAPGEF3, RARA, RARB, RASA2, RBL1, RBL2, RBP4, RBPMS, RBX1, RDH5, RELA, RFC1, RGS19, RHOC, RHOG, RIPK1, RIT2, RNF41, ROBO1, ROCK1, RPA1, RPA2, RPA3, RPL23, RPL24, RPL37A, RPS27A, RPS6KA1, RPS7, RRAGA, RRH, RUNX3, S100B, SAP30, SCD, SDHA, SEC22B, SEC24B, SEC31A, SELENOP, SELL, SEMA3E, SEMA3F, SEMA4D, SGO1, SGSH, SHC1, SHTN1, SIKE1, SIRPA, SIRT1, SLC13A5, SLC17A8, SLC1A2, SLC22A15, SLC22A2, SLC23A1, SLC25A31, SLC25A6, SLC2A5, SLC30A5, SLC35A1, SLC35B2, SLC39A14, SLC39A2, SLC44A3, SLC4A5, SLC5A7, SLC6A11, SLC6A12, SLC6A13, SLC6A14, SLC7A5, SLC8A1, SLC8A2, SLC9A1, SLC9A3, SLCO1B3, SLCO4C1, SMAD1, SMAD4, SMAD9, SMARCA5, SMARCE1, SMC1A, SMC3, SMURF2, SNRNP40, SNRPD1, SNRPF, SOAT2, SOCS3, SOD1, SORCS3, SOS2, SP1, SPHK1, SPP1, SPRY2, SPTB, SQLE, SQSTM1, SRF, SRM, SRP14, ST3GAL1, ST3GAL5, ST6GALNAC4, STAT3, STK24, STK3, STX11, SULT1A1, SULT1B1, SULT1E1, SULT2B1, SYN3, SYT1, TAAR1, TAAR2, TAAR6, TAB2, TAS2R19, TAT, TBK1, TBL1XR1, TCF12, TCOF1, TEC, TEK, TERF2, TERT, TFDP1, TFEC, TGFBR1, TGFBR2, TIAM1, TICAM1, TLN1, TLR8, TNF, TNFRSF10A, TNFRSF1A, TNFSF13B, TNFSF9, TNIK, TNNC2, TNRC6B, TOB2, TOMM5, TP53, TPM2, TRAF1, TRAF2, TRAF3, TRAF6, TRIB3, TRMT11, TRPC1, TRPC5, TRPV1, TSC2, TSHB, TUBA1A, TUBA3C, TUBB2A, TUBB4A, TUBGCP4, TXN, TYK2, UBA2, UBA52, UBC, UBE2A, UBE2G2, UBE2V1, UGT1A10, UGT2B4, UGT2B7, ULBP2, UNC5A, UPB1, UPF3B, UPP1, UQCRC1, UQCRQ, UROS, VAMP2, VAV1, VAV2, VCAM1, VCAN, VEGFA, VEGFC, VIM, VPS25, WARS2, WASL, WEE1, WIPI1, WNT9B, XRN1, XRN2, YOD1, YWHAZ, ZBTB17, ZFP36, ZMYM2, ZNF160, ZWINT

Column: 41467_2024_48953_MOESM6_ESM.xlsx-Table_S3-5-Unnamed_10
Genes (935): ABAT, ABCA9, ABCC3, ABCG2, ABLIM2, ACAA1, ACADSB, ACAT2, ACE2, ACER2, ACSL1, ACSL4, ACSL5, ACSL6, ACTA1, ACTN1, ACTN2, ACVR1C, ACVR2A, ACVR2B, ADAM17, ADCY1, ADCY4, ADCY6, ADCY8, ADH6, ADI1, ADORA2B, ADRA2A, ADRM1, AGER, AGPAT2, AGT, AGXT2, AIM2, AIMP2, AKAP1, AKR1B10, AKT3, ALB, ALDH1A3, ALDH9A1, ALG14, ALG3, ALOX15B, ALPL, ALYREF, AMACR, AMH, AMPD3, ANAPC7, ANGPT1, ANXA6, AP1B1, AP2A1, AP2A2, AP2M1, APBB1IP, APC, APOA1, APOA5, APOC1, APOC3, AQP4, ARAP3, ARFGAP3, ARHGAP26, ARHGAP32, ARHGAP6, ARHGEF1, ARNT, ARR3, ARSG, ASAH2, ATF2, ATF6, ATM, ATP11B, ATP1B2, ATP1B3, ATP2A2, ATP2B3, ATP4A, ATP5MF, ATP6V0D1, ATP6V1E1, AZIN2, B2M, B3GALT2, B3GAT1, B3GNT2, B3GNT3, B4GALT4, BAAT, BAIAP2, BAMBI, BAX, BCAN, BCAT2, BCL2, BCL3, BCL6, BDH1, BDNF, BRAF, C1GALT1C1, C3, C3AR1, C4A, C5, CA2, CA6, CACNA1E, CACNA2D4, CADM1, CALM1, CALM2, CALM3, CAMK1G, CAMK4, CAPN10, CAPN12, CAPN14, CAPNS2, CARM1, CASP10, CASP3, CASP6, CASP7, CASP9, CBLB, CCL20, CCNA1, CCNE1, CCNG2, CCT5, CD14, CD2, CD28, CD3D, CD4, CD8B, CD9, CDA, CDC16, CDC25A, CDC25B, CDC25C, CDC34, CDC40, CDC42, CDH15, CDK1, CDK4, CDK5, CDK5R1, CDK6, CDK7, CDK8, CDO1, CEPT1, CES1, CFLAR, CFP, CH25H, CHEK1, CHIT1, CHKA, CHMP2B, CHRNA5, CHST13, CHUK, CKAP5, CLDN10, CLDN12, CNDP2, CNOT1, CNOT2, CNTN2, COASY, COL1A1, COL1A2, COL2A1, COL4A4, COL5A2, COL9A2, COPE, CP, CPSF3, CREB1, CSF2RA, CSF3, CSF3R, CSNK2B, CSPG4, CTH, CTNNBIP1, CTNND1, CUL1, CUZD1, CXCL1, CXCL10, CXCL11, CXCR4, CYCS, CYP11B1, CYP1A1, CYP1A2, CYP24A1, CYP27A1, CYP2A6, CYP2B6, CYP2C9, CYP2U1, CYP3A4, DAB2, DAO, DAPK3, DARS2, DBF4, DCN, DCTN1, DDIT3, DEFA3, DGKH, DHFR, DIAPH1, DIO3, DKK1, DKK2, DLD, DLG1, DLL4, DMC1, DNA2, DNAJC3, DNM1, DNM2, DOK1, DOK2, DPYSL3, DSG2, DSG3, DUSP1, DUSP8, DYNC1LI1, E2F1, E2F2, EBF1, EDC4, EEF1A1, EGFR, EGR4, EIF1, EIF2S3, EIF4G1, ELK1, ELOVL4, ENAH, ENPP3, ENTPD5, ENTPD8, EP300, EPHX2, EPO, ERBB3, ERCC2, ERCC5, ERN1, ESR1, ETS1, EXOSC2, EXOSC6, EXT2, EZR, F2, F3, F7, F9, FANCC, FANCE, FAR1, FASLG, FBP1, FBXW10, FER, FGF16, FGF17, FGF18, FGF23, FGF9, FGFR3, FGR, FKBP1A, FMN2, FN1, FOLH1, FOS, FOXF1, FOXH1, FOXO1, FOXO3, FRS2, FRS3, FST, FZR1, G6PC2, GAB1, GAB2, GABRA4, GAD1, GAL3ST1, GALNT1, GAS2, GATA1, GATA3, GBGT1, GCK, GDF2, GFPT2, GGPS1, GGT1, GH1, GHR, GJD4, GLB1, GMPS, GNAI1, GNAI2, GNAL, GNAO1, GNAQ, GNAS, GNB1, GNB2, GNB3, GNB4, GNB5, GNG10, GNG12, GNG3, GNGT1, GNRH1, GNS, GP1BB, GP5, GP9, GPC1, GPC2, GPCPD1, GPD1, GPRC6A, GPT, GRAP2, GRB2, GREB1, GRIK1, GRIN1, GRIN2C, GRIN2D, GSS, GSTA3, GSTA4, GSTM1, GSTZ1, GTF2A2, GTF2F1, GTF2F2, GTF2H1, GTF2H3, GTF2H4, GTF3A, GUCY2F, GULP1, H1-1, H2BC21, H3-3B, H4C1, H4C2, HACD2, HADHA, HAS2, HCFC1, HCK, HDC, HGF, HIP1R, HIPK2, HLA-DQB1, HLA-DRA, HLA-E, HLA-F, HLA-G, HMBS, HMGB1, HMGCR, HNF1A, HNRNPM, HOXB9, HRAS, HS3ST2, HS3ST5, HS3ST6, HSD17B10, HSPA5, HSPA8, HSPB1, HSPG2, HTR1A, HTR1E, HTR3B, HTR6, IAPP, ICAM1, ICAM2, IDO2, IFNG, IGF1, IGFBP3, IGLL1, IKBKB, IKBKG, IL17A, IL18, IL2, IL22RA1, IL3, IL3RA, IL4, IL5, IL6, IL9, ILF3, INPP4A, INPP5D, IRAK1, IRF1, IRF2, IRF3, IRF4, IRF7, ITCH, ITGA11, ITGA2, ITGA2B, ITGA3, ITGA9, ITGAD, ITGAL, ITGB3, ITPR1, ITPR3, JAK1, KAT2B, KCNB1, KCNJ12, KCNJ9, KCNK18, KCNN4, KIF4B, KIFC1, KIT, KLB, KLF4, KLRD1, KMO, KNG1, KPNA2, KPNB1, KRT14, KRT18, L1CAM, LAMB1, LAMB2, LAMC1, LAMC2, LCK, LEF1, LEP, LIF, LIG4, LIMK2, LINGO1, LPAR1, LRP8, MAD2L2, MAF, MAFF, MAML1, MAP2K1, MAPK1, MAPK10, MAPK11, MAPK12, MAPK13, MAPK14, MAPK15, MAPK3, MAPK8IP3, MAPKAPK2, MAPKAPK3, MARCO, MCM7, MDM2, MECP2, MED6, MED7, MFNG, MGAT4A, MGAT4B, MGLL, MGP, MIF, MKNK1, MLEC, MMP11, MMP13, MMP3, MMP9, MNAT1, MOB1A, MOGS, MOS, MRTFA, MSH2, MT-CO1, MTHFD1L, MTHFD2, MTM1, MTOR, MTR, MUC20, MUC5AC, MYC, MYL1, MYL2, MYL5, MYL6, MYLK, MYOD1, NCOA6, NCOR1, NCOR2, NDC80, NDUFB10, NDUFS8, NEB, NEDD8, NEURL1, NF1, NFATC1, NFATC2, NFATC3, NFATC4, NFIB, NFKB1, NFKB2, NFKBIA, NFKBIB, NGF, NISCH, NLN, NME4, NMI, NOG, NOS3, NOX1, NR0B1, NR1D2, NR1H2, NR1H4, NR1I3, NR5A1, NR5A2, NRAS, NRG3, NRG4, NT5E, NTN1, NUP153, NUP155, NUP210, NUP214, NUP85, NUP93, NUP98, OR2L2, OR4K17, ORAI1, ORC4, OXA1L, P2RY1, P4HB, PABPC1, PAFAH1B1, PAN3, PANK1, PAPOLA, PARVB, PAWR, PAX3, PAX6, PAX8, PC, PCBD1, PCF11, PDCD1, PDE3B, PDE5A, PDGFB, PDYN, PFKL, PFKM, PFN1, PGF, PHKA1, PHKG1, PI4K2A, PI4KA, PIAS1, PIGB, PIGC, PIK3C2A, PIK3CA, PIK3CB, PIK3CG, PIK3R1, PIK3R5, PLA2G2A, PLA2G2D, PLA2G4A, PLA2G4B, PLA2G4C, PLA2G4D, PLCB1, PLCB3, PLCD1, PLCE1, PLCG1, PLCL2, PLEC, PLG, PLXNA3, PLXND1, PML, PNP, POLA1, POLD4, POLR1B, POLR2G, POLR3D, POLR3E, POMC, PPARGC1A, PPIA, PPM1A, PPOX, PPP1CA, PPP2CA, PPP2R1A, PPP2R5B, PPP2R5D, PPP3CA, PPP3CC, PRC1, PREB, PRELP, PRIM1, PRKAB1, PRKAB2, PRKACG, PRKAG1, PRKAG2, PRKAR1A, PRKAR1B, PRKCA, PRKCB, PRKCE, PRKCQ, PRKCZ, PRKDC, PRKX, PROC, PROZ, PRSS3, PSEN1, PSEN2, PSMA6, PSMA7, PSMC1, PSMC2, PSMC3, PSMC4, PSMC5, PSMC6, PSTPIP1, PTCH1, PTGDR, PTGER4, PTGS1, PTGS2, PTK2, PTK2B, PTPN11, PTPN6, PTPN7, PTPRC, PTPRE, PTS, PUM1, PYCR1, RAB4A, RAC1, RACGAP1, RACK1, RAD50, RAD51C, RAF1, RALB, RAMP1, RAN, RAP1B, RAPGEF1, RARA, RASA1, RBL1, RBPJL, RBSN, RBX1, RECK, RELA, RFC1, RGR, RGS18, RGS19, RHOB, RHOG, RIPK1, RIT1, ROBO1, RPA1, RPA2, RPA3, RPIA, RPL23, RPL26, RPL29, RPS27A, RPS6KA1, RPS7, RRAGD, RRN3, RUNX1, RUNX2, S100A4, SAG, SAP30, SARS2, SCAMP2, SCD, SCLY, SCN8A, SCNN1G, SDHC, SDHD, SEC13, SEC24D, SEC61A1, SELENOI, SERPINA3, SERPINE1, SFRP4, SHC4, SHH, SIKE1, SIRT1, SLC11A2, SLC13A1, SLC18A2, SLC1A1, SLC1A3, SLC22A16, SLC25A10, SLC25A11, SLC25A15, SLC25A31, SLC27A5, SLC2A6, SLC30A1, SLC31A1, SLC39A5, SLC40A1, SLC4A4, SLC4A7, SLC5A6, SLC5A9, SLC6A1, SLC6A11, SLC6A12, SLC8A2, SLC8A3, SLC9A2, SLC9A3, SLC9A4, SLCO1A2, SLTM, SMAD1, SMARCA2, SMURF2, SNRPF, SNRPG, SNTA1, SNU13, SOAT1, SOCS1, SOD2, SOD3, SORBS3, SOS1, SOS2, SOX10, SOX11, SP1, SPAM1, SPCS3, SPRY1, SPTBN1, SQSTM1, SRD5A1, SRF, SRP68, SRRM1, SSRP1, SSTR2, ST3GAL2, ST8SIA5, STAT1, STAT3, STAT5A, STX1A, STX1B, SULT1A1, SULT1C2, SUMF1, SUPT16H, SUPT7L, TAB1, TAF10, TARS1, TBL1XR1, TBX5, TCP1, TEC, TERF2, TERF2IP, TF, TFB2M, TFDP1, TFDP2, TGFBI, TGFBR1, TGFBR2, TIAM1, TIAM2, TICAM1, TLN1, TLR2, TLR4, TLR5, TLR7, TMLHE, TNF, TNFRSF1A, TNFRSF1B, TNFSF13, TNFSF8, TNPO1, TOB1, TOB2, TOMM6, TP53I3, TPM3, TRAF2, TRIM25, TRNAU1AP, TRPC3, TRPC5, TRPV1, TSC1, TUBA3C, TUBA4A, TUBA8, TUBGCP5, TYK2, TYR, UAP1, UBC, UBE2A, UBE2D1, UBE2D3, UBE2F, UBE2L6, UGDH, UGT1A6, UGT2B7, UNC5A, UPB1, UPF3B, UQCRC2, UQCRQ, VAMP1, VAMP2, VAMP3, VASP, VAV1, VAV2, VAV3, VCAM1, VEGFA, VPS28, VPS37A, VTN, VWF, WASL, WEE1, WNT16, WNT5A, WNT9A, WT1, XDH, XRCC1, XRN1, YWHAH, YWHAZ, ZNF274

Column: 41467_2024_48953_MOESM6_ESM.xlsx-Table_S3-5-Unnamed_11
Genes (906): AASDHPPT, ABCA10, ABCC8, ABCG1, ABI1, ABLIM3, ACE2, ACER1, ACO1, ACOX2, ACP6, ACSL4, ACSL5, ACSL6, ACTA1, ACTL6A, ACTN2, ACVR2A, ADAM17, ADAM8, ADCY1, ADCY3, ADCY5, ADCY7, ADCY9, ADH7, ADM2, ADORA3, ADRA2B, AGO2, AGT, AGTR2, AK5, AKAP1, AKT1, AKT3, ALAD, ALDH1A1, ALDH6A1, ALDH7A1, ALDOA, ALDOC, ALG13, ALPG, AMOTL1, AP1M2, AP2A1, AP2M1, APC, APH1B, APOA1, APOA4, APOC3, APP, APPL1, AQP1, ARAP1, ARFGAP1, ARHGEF1, ARHGEF5, ARHGEF9, ARID1A, ARRB1, ARRB2, ARSH, ASAH2, ASB9, ASNS, ASPA, ATF6, ATG4D, ATM, ATP11A, ATP1B1, ATP1B2, ATP1B3, ATP2B2, ATP5F1D, ATP6V0D2, ATR, AXIN2, B4GALNT1, B4GALT1, BAAT, BAIAP2, BAX, BCAT1, BCL2, BCR, BGN, BMI1, BMP4, BMP7, BMP8A, BMPR1A, BMX, BORCS8-MEF2B, BRAF, BST1, BUB1B, C2, C3AR1, C4B, C6, CA7, CABLES1, CACNA2D1, CACNA2D3, CACNG2, CALM1, CALM2, CALM3, CALML6, CALR, CAMK1G, CAMK4, CANX, CAPN11, CAPNS1, CAPZA1, CARM1, CASP3, CASP7, CBL, CCAR1, CCN1, CCNA1, CCNB1, CCNE2, CCNH, CCNT2, CCT6A, CD14, CD207, CD209, CD247, CD28, CD3D, CD4, CD5, CD80, CD86, CD8B, CDC20, CDC25B, CDC25C, CDC26, CDC42, CDC42BPA, CDC7, CDH1, CDK1, CDK2, CDK4, CDK5, CDK5R1, CDK6, CDK8, CER1, CFB, CFL1, CGA, CHEK2, CHMP3, CHMP4C, CHRDL1, CHRM3, CHRM4, CHRNA7, CHST11, CHST2, CLDN11, CLDN5, CLP1, CLSPN, CMA1, CNDP1, CNDP2, CNOT3, CNTFR, COL1A1, COL1A2, COL2A1, COL3A1, COL4A3, COL4A6, COL9A1, COL9A2, COPS5, COPZ1, COX7B2, CPAP, CPT1C, CREB1, CRK, CRKL, CRLS1, CRYL1, CSF2, CSF2RB, CTH, CUL4B, CXCL11, CXCL12, CYBRD1, CYCS, CYFIP2, CYLD, CYP11B2, CYP1A1, CYP24A1, CYP27A1, CYP27C1, CYP2A13, CYP2C8, CYP2C9, CYP39A1, CYSLTR2, DAZL, DBH, DCN, DCPS, DEFB115, DES, DGUOK, DHDDS, DHFR, DIAPH1, DKK2, DKK3, DLL1, DNM1, DNM2, DNM3, DNTT, DOK1, DOLPP1, DPM1, DPYSL4, DSG3, DUSP14, DUSP7, DYNC1LI2, E2F1, E2F3, ECHS1, EEF1D, EFNA1, EFNA5, EIF2S1, EIF2S2, EIF4B, EIF4E, ELK1, ELK4, ELMO1, ELOVL3, EPAS1, EPOR, EPRS1, ERCC2, EREG, ERN1, ESR1, ESR2, ETS1, ETS2, ETV4, ETV5, EXOSC5, EXT1, EZR, F10, F13B, F2, F8, FADD, FADS2, FANCE, FANCF, FANCG, FAR2, FAS, FBP1, FBXO2, FCAMR, FCGR2A, FCGR3A, FERMT2, FES, FEZ1, FGF17, FGF19, FGF23, FGF4, FGFR1, FGR, FIG4, FKBP8, FMOD, FN1, FOS, FOSL1, FOXO1, FRS3, FUT9, FYN, GAB1, GALE, GALNS, GALNT17, GALT, GAPDHS, GART, GATA4, GCG, GCK, GFRA1, GGCT, GH1, GH2, GJA4, GJD4, GK2, GLS, GLUD1, GNAI3, GNAO1, GNAQ, GNAS, GNB1, GNB2, GNB3, GNB4, GNB5, GNG13, GNG3, GNG5, GNGT2, GP1BA, GP1BB, GPAM, GPC3, GPX4, GRB2, GRIA2, GRIN1, GRIN2B, GRIN2C, GRK1, GRM6, GSK3A, GSK3B, GSR, GSTA2, GSTA3, GSTZ1, GTF2F1, GTF2F2, GTF2H2, GUK1, GYG1, H1-5, H2BC1, H3-4, H4C1, H4C3, HADHA, HADHB, HAGH, HAL, HCK, HDAC9, HGF, HIF1A, HIF3A, HIPK2, HJV, HLA-DQB1, HLA-DRA, HLA-E, HLA-F, HMBS, HMGA1, HMGB2, HMOX1, HNF1A, HNF4G, HNMT, HNRNPK, HS3ST2, HSP90B1, HSPA1A, HSPA1B, HSPA2, HSPB1, HSPG2, HTR1A, HTR1B, HTR3C, HTR5A, HTR6, HYAL1, IAPP, IBSP, ICAM1, IDO1, IDS, IDUA, IFNAR1, IFNAR2, IFNB1, IFNE, IFNG, IFNL1, IGF1R, IKBKB, IL12B, IL13, IL17A, IL1A, IL1B, IL2, IL2RB, IL3, IL4, IL4I1, IL5, IL6, IL7, IQGAP1, IRAG1, IRAK1, IRF2, IRF3, IRF5, ITGA3, ITGA6, ITGA9, ITGAV, ITPKA, JAK3, KCND3, KCNIP4, KCNJ9, KCNK2, KDM1A, KERA, KIF4A, KIF4B, KITLG, KLB, KNG1, KPNA2, KRAS, KREMEN2, L1CAM, LAMB1, LAMB2, LAMC3, LAT, LCK, LCN2, LIG3, LIG4, LIMK2, LPAR6, LRP6, LRP8, LSM11, LSM3, LSS, LY96, MADD, MAFA, MAML3, MAN2A2, MAN2C1, MAP2K6, MAP3K11, MAP3K14, MAP3K7, MAPK1, MAPK10, MAPK11, MAPK12, MAPK13, MAPK14, MAPK3, MAPK7, MAPK8, MAPK8IP1, MAPK9, MAPKAPK2, MAPKAPK3, MAPT, MAS1, MASP1, MAT1A, MCAT, MCM2, MCM4, MCOLN1, MED6, MED7, MED8, MED9, MGAT4C, MGLL, MMP1, MMP10, MMP15, MMP9, MOGS, MSH2, MSH5, MT1B, MTA2, MTAP, MTHFD1, MTMR1, MTMR4, MTNR1B, MTOR, MUC21, MUC3A, MUC5AC, MUCL1, MYBPC1, MYL2, MYL6B, MYO10, MYOD1, NARS2, NCOR1, NCOR2, NCSTN, NDUFS7, NECAP1, NECTIN3, NECTIN4, NEU1, NEURL1, NFATC1, NFATC2, NFATC3, NFIA, NFIC, NFKB1, NFKB2, NFKBIA, NGF, NHERF1, NHP2, NME1, NR0B2, NR1D2, NR1H4, NR4A2, NRG1, NSMAF, NT5C2, NTN1, NUP133, NUP205, NUP210, NUP50, NUP54, OBSCN, OR1I1, OR4K13, OR4K15, OR8U3, ORAI1, ORC4, PAK1, PAK3, PAN2, PANK2, PANX1, PAPPA, PARD6A, PARP1, PAWR, PAX3, PCNA, PCSK6, PDCD1, PDE3B, PDE6H, PDGFB, PDK1, PDX1, PER2, PEX3, PFKL, PFN1, PGAP1, PGF, PHOSPHO1, PI4KA, PIGA, PIGF, PIK3CA, PIK3CB, PIK3CG, PIK3R1, PIK3R3, PIK3R5, PIKFYVE, PIP5K1A, PISD, PLA2G2A, PLA2G4A, PLA2G4C, PLA2G4D, PLAU, PLCB1, PLCB2, PLCD1, PLCD4, PLCG1, PLEC, PLOD1, PLXNA1, PML, PNLIPRP2, POLA1, POLA2, POLB, POLD4, POLE2, POLR1A, POLR1C, POLR2H, POLR3A, POLR3B, POLR3D, POLR3E, POMC, POU4F2, PPARG, PPIA, PPP1CA, PPP1CB, PPP1R3D, PPP2CA, PPP2R1A, PPP2R5A, PPP2R5D, PPP2R5E, PPP3CA, PPP3CB, PRDM4, PREX1, PRF1, PRKAA1, PRKAB1, PRKAB2, PRKACB, PRKACG, PRKAG1, PRKAG3, PRKAR1A, PRKAR1B, PRKAR2A, PRKAR2B, PRKCA, PRKCB, PRKCZ, PRKDC, PRMT1, PROC, PSEN2, PSMA7, PSMB9, PSMC1, PSMC2, PSMC3, PSMC4, PSMC5, PSMD11, PTGER4, PTGS2, PTK2, PTK2B, PTMA, PTPN11, PTPN13, PTPRB, PTPRF, RAB11A, RACK1, RAD23B, RAD50, RAF1, RALB, RAMP2, RANGAP1, RAP1A, RAPGEF3, RASA1, RB1, RBL1, RBL2, RBP1, RBPJ, RCAN1, RELA, RFNG, RGS14, RGS18, RHEB, RHO, RHOC, RHOG, RIN1, RIPK2, ROCK1, RPA1, RPA2, RPA3, RPL23, RPL28, RPS27A, RPS6KA3, RPS6KB1, RPS7, RPSA, RRAGB, RRAGC, RUNX2, RUNX3, RXRA, SAR1A, SCD, SCN4A, SCNN1B, SDC1, SDHA, SDHB, SEC61A2, SEMA3C, SENP1, SERPINE1, SETMAR, SFRP4, SGO1, SIAH2, SIRT2, SKP1, SLC11A1, SLC12A2, SLC16A10, SLC16A7, SLC18A2, SLC18A3, SLC1A6, SLC22A8, SLC25A31, SLC27A5, SLC2A14, SLC2A3, SLC2A7, SLC30A2, SLC39A10, SLC39A4, SLC3A1, SLC44A1, SLC5A5, SLC5A7, SLC67A1, SLC6A11, SLC6A13, SLC6A2, SLC6A4, SLC6A6, SLC7A5, SLC7A6, SLC8A3, SLCO2A1, SLCO3A1, SMAD1, SMAD7, SMAD9, SMARCA4, SMARCE1, SMO, SMUG1, SNRPA, SNRPB2, SNRPE, SNRPF, SOD1, SOD2, SOS1, SOS2, SP1, SP100, SPATA13, SPATA18, SPCS2, SPHK1, SPINT2, SRM, SRRM1, SST, ST6GALNAC6, STAB2, STAT3, STK4, STX11, STX1A, STX1B, STX7, SUCLG2, SULT1C3, SULT1E1, SUMF2, SUMO1, SUPT3H, SUPT5H, SUPT7L, SUSD6, SYN2, SYNJ2, TAAR2, TAX1BP1, TBXAS1, TCF7, TEC, TERT, TFDP1, TFPI, TGFBI, TGFBR1, TGFBR2, THBD, TICAM1, TLN1, TLR2, TLR3, TLR4, TNFRSF1A, TNFRSF1B, TNRC6C, TOMM40L, TOMM7, TP53, TPH2, TRIP10, TRMT11, TRPC3, TSHR, TUBA4A, TUBA8, TUBB2A, TUBB4B, TUBG2, TYMP, TYROBP, UBA1, UBA52, UBB, UBE2A, UBE2B, UBE2G1, UBE2N, UBQLN1, UCKL1, UCP2, UGDH, UGT1A10, UGT1A6, UGT1A9, ULBP1, UPB1, UPF3B, UPP2, UQCRC1, UQCRC2, UROD, USF1, VAV1, VAV2, VAV3, VCAM1, VCAN, VEGFA, VEGFB, VEGFC, VNN1, WARS2, WASL, WIPI1, WNT5B, WNT9A, WRAP53, WT1, XPC, XRN1, XYLT2, YIF1A, YWHAG, YWHAH, ZNF14
